Paper: PMC4001414
Gene lists read by software from the paper's tables and supplementary files (Rummagene). Names were converted to human gene symbols, whatever the organism studied; row order is not kept.

Column: bjmg-16-02-39.nxml--Gene
Caption: cycle, metabolism, nuclear receptor family and structure proteins as well as growth factor receptors (**Table 1**)  Significantly expressed genes that changed more than 2-fold between hypospadias and control groupsFOSFOSBATF3NR4A1PTGS2DUSP1SOCS3CD69CYR61JUNEGR1NR4A2RGS1HBEGFJUNBCD9RTN4IER2SLC25A25ZFP36KLF2EIF4A1BTG2HNRNPUL1
Genes (24): ATF3, BTG2, CCN1, CD69, CD9, DUSP1, EGR1, EIF4A1, FOS, FOSB, HBEGF, HNRNPUL1, IER2, JUN, JUNB, KLF2, NR4A1, NR4A2, PTGS2, RGS1, RTN4, SLC25A25, SOCS3, ZFP36
